Gene lists read by software from the paper's tables and supplementary files (Rummagene). Names were converted to human gene symbols, whatever the organism studied; row order is not kept.

Genes (10): ACE2, CCDC40, DUSP9, FHAD1, HLA-DRB1, HUWE1, LANCL3, MAGEE1, USP43, XKRX
Column: 41598_2024_71407_MOESM1_ESM.xlsx-HPK7_hom-Gene

Genes (436): AADACL4, ABCA2, ABCA6, ACAN, ADAMTS6, ADAMTS7, ADH1C, ADRM1, AEBP1, AGRN, AHNAK, AKNAD1, AKR1A1, ALG5, ALPK2, AMPD1, ANGPTL8, ANKDD1B, ANKRD30A, APBB2, APOBR, ARIH2, ART3, ATG16L2, ATM, ATP13A4, ATP2B2, AXL, B3GNT7, BCL10, BCL6, BIVM-ERCC5, BLTP1, BRAF, BRF1, BSN, BTLA, BTNL2, C10orf90, C16orf78, C1orf35, C8orf74, CACNG2, CALML6, CAMK1G, CAMK2B, CAPN11, CAPN13, CAPN2, CAPNS1, CARMIL2, CASP4, CC2D2B, CCAR2, CCDC12, CCDC191, CCDC78, CD163, CD4, CDCA7L, CDH11, CDR2L, CEACAM8, CELSR3, CEP85, CFAP36, CFAP69, CGNL1, CHAC2, CHLSN, CHMP4B, CILP2, CMYA5, CNIH3, COCH, COG5, COL11A2, COL20A1, CRTC1, CSNK1G2, CWH43, CXXC4, CYP19A1, CYP2D7, CYP4F11, CYP4F3, DAB1, DAG1, DCST2, DDIT3, DDX20, DDX4, DEFB105A, DHRS3, DICER1, DIP2B, DNAAF11, DNAH3, DNAH5, DNAH8, DNAI2, DNER, DNHD1, DOK7, DPAGT1, DPM3, DPP10, DPY19L4, DRGX, DSC2, DSTYK, DUXA, DYNC1H1, DYSF, ECI1, EIF4G1, EMCN, EPB41L4A, EPHA10, EPHX1, ESYT3, EVPL, EZR, F10, FAM131C, FAM149A, FAM163B, FAT1, FAT4, FBRSL1, FCER1A, FCN1, FDFT1, FER1L6, FITM1, FJX1, FLNB, FOXO3, FOXRED2, FTSJ3, GCNT1, GCNT7, GLS, GLS2, GPRIN3, GRHL3, GRIP1, GRK7, GRM7, GSDME, GSN, GSTA3, GTPBP3, HAT1, HAUS6, HDAC7, HEATR5A, HERC4, HIVEP2, HOXA10, HOXA3, HRC, HSPBAP1, HTD2, HYDIN, IDH3B, IDUA, IGHMBP2, IGSF23, IGSF5, IL22RA1, INO80D, INPP5D, INSC, IPO9, IQCM, ITGA1, ITGA9, ITPRID1, JADE2, JRKL, JSRP1, KANK1, KCNQ4, KIAA0825, KIF1B, KIF22, KIF24, KIF2B, KIF2C, KIZ, KLHL26, KLK7, KPRP, KRT37, KRT40, KRT76, KRTAP3-2, KYAT3, LAMA3, LAMB2, LARP1B, LARP6, LGI3, LGR4, LILRA4, LIPE, LIPK, LLGL2, LRRK1, MACROD2, MALRD1, MAML3, MAP4, MAPKAPK5, MCF2L2, MCM10, MCM3, MECOM, MEFV, MEGF8, MELTF, MEP1B, MERTK, MESP2, METRN, MGST1, MGST3, MICAL1, MKKS, MKRN2OS, MMP15, MMRN1, MMS22L, MOGS, MORC2, MORN1, MROH6, MTMR9, MUC2, MUC6, MYO15B, MYO1D, MYO7A, N4BP2, NAGA, NCKIPSD, NDN, NEB, NECTIN1, NEFH, NEK4, NFATC2, NINL, NKAIN4, NMRK1, NOC4L, NOTCH1, NPHP4, NPY1R, NTRK2, NUFIP1, NUP210, NUTM2B, OAS2, OASL, OBSCN, OR10A6, OR10K2, OR3A1, OR4F15, P2RY14, PALD1, PAPOLA, PARP10, PCBP3, PCSK4, PDCD1, PDE4DIP, PDE6C, PDGFD, PDGFRL, PER1, PFKFB2, PFKP, PGD, PIEZO1, PIGL, PIP4K2C, PKN3, PLA2G3, PLB1, PLD2, PLD5, PLEC, PLEKHA5, PLEKHG4B, PLXNA2, PLXNA4, PNMA8A, PNPT1, POTEH, PPFIA1, PPP1R13B, PPP3CC, PPP4R1, PRDM16, PRKAB1, PRR14L, PRR23E, PRR36, PRSS12, PRSS53, PTPN18, PVALEF, PYGB, QRSL1, RAB44, RALGAPA2, RAPGEF4, RAVER1, RBL2, RBM20, RBM23, RBM33, RCC2, RCOR1, RGL2, RGL3, RHBDD3, RHPN1, RIPOR2, RNF111, RNF31, ROGDI, RREB1, SACK1C, SACK1D, SACS, SDAD1, SDR42E1, SEC16B, SEC31A, SENP6, SERPINB4, SEZ6L2, SFXN4, SH2B1, SHANK2, SHOX2, SHPK, SIGLEC7, SIK3, SLC22A13, SLC25A10, SLC25A29, SLC25A38, SLC35G5, SLC38A10, SLC3A2, SLC67A2, SLCO1B1, SNAP23, SOHLH1, SORBS2, SPEF2, SPIN1, SPTBN2, SPTBN5, SRCAP, STARD13, STRADA, STXBP2, SVEP1, SYNE2, TAF10, TANC1, TARS3, TBCD, TBP, THEMIS2, TINF2, TJP1, TLN2, TLR1, TLX3, TMC8, TMEM59L, TMPRSS9, TNIK, TNS1, TNXB, TONSL, TOPBP1, TP53BP1, TRABD2A, TRAP1, TRRAP, TSEN34, TSPAN11, TTBK2, TTN, TYK2, UBAP2, UQCRC1, USH1C, USP35, VPS13C, VPS18, VWA3B, VWA5A, WDFY4, WDPCP, WDR4, WDR64, WRAP53, WSCD1, YTHDC2, ZC3H11B, ZDHHC20, ZFP91, ZKSCAN1, ZNF337, ZNF469, ZNF516, ZNF595, ZNF596, ZNF629, ZNF655, ZNF730, ZNF814, ZNF829, ZNF852, ZNHIT2, ZP2, ZUP1
Column: 41598_2024_71407_MOESM1_ESM.xlsx-HPK7_het-Gene

Genes (17): ARHGAP6, ATP11C, CA5B, FMN2, GPR50, ITIH6, MT-CO1, MT-CO2, MT-CYB, MT-ND1, MT-ND4, NLGN4X, PHEX, PLXNA3, SERINC1, SSX5, VCX3A
Column: 41598_2024_71407_MOESM1_ESM.xlsx-HLMS03_hom-Gene

Genes (467): ABCB6, ABCG2, ACKR1, ADAMTS12, ADAMTS9, ADAMTSL2, ADAMTSL4, ADCK5, ADGRA3, ADGRV1, ADPRH, AIFM2, AKAP3, ALG6, ALX1, ANK3, ANKLE1, ANO6, ANPEP, ANTXRL, AP2A2, AP3B1, AP4E1, APOC4, ARHGAP10, ARHGEF2, ARL6IP5, ARSJ, ARVCF, ASXL3, ATAD3A, ATL2, ATP1A4, ATP4A, ATP5MC1, ATP6V1G3, AURKA, AZIN1, BAHCC1, BBOF1, BNIP5, BORA, BRF1, BTBD8, BTC, C16orf96, C2CD3, C8B, C9orf40, C9orf85, CA4, CACNA2D3, CAMTA1, CAPN14, CAPN2, CARNS1, CASZ1, CBLB, CCDC171, CCDC61, CCDC66, CCT6B, CD101, CD177, CD209, CDC42BPG, CDC42EP1, CDH23, CDHR1, CDKN1C, CELSR3, CEP295, CFAP100, CHCHD1, CHERP, CHL1, CHML, CIBAR1, CLCNKA, CLDN23, CLDND2, CLEC14A, CNOT11, COL22A1, COL3A1, COL4A4, COL6A2, COL7A1, COMTD1, COPB1, CORO2B, CPA2, CPLANE1, CPOX, CPSF7, CRLS1, CROCC, CROCC2, CRYBG3, CSF2RB, CSMD3, CST9L, CTSA, CYFIP1, CYP2B6, CYP2C18, CYP2S1, CYP39A1, CYP4Z1, DCHS2, DCST2, DDT, DEFB128, DHRS1, DISP2, DIXDC1, DLX1, DMRTC2, DNAAF1, DNAAF8, DNAH6, DNAH7, DNAH9, DNM2, DNM3, DOCK8, DONSON, DRC11, DSC1, DSCAM, DSEL, DSPP, DST, DTYMK, DUOX1, EBLN2, EBPL, EDARADD, EFL1, EIF4G2, ELAPOR1, ELL, EML5, ENG, EP400, EPB41L2, EPPK1, ERCC6L2, ERMARD, ERO1B, ESYT3, ETS2, EXOC3L1, F2R, FASTKD1, FBN3, FBXO15, FBXW12, FER1L6, FGFR1, FGFRL1, FLYWCH1, FMC1-LUC7L2, FMO4, FNDC5, GAD2, GALNT15, GALNT2, GALT, GANC, GBA3, GCNT2, GNB1, GP1BA, GPATCH11, GPR151, GREB1, GSDMD, H4C4, HACL2, HBD, HDAC5, HELZ2, HERC2, HINFP, HK2, HYOU1, ICAM1, IFITM3, IFNA14, IFT38, IGDCC3, IHO1, IL12RB1, ISX, ITGAD, ITGB3, ITPKA, KANK1, KANK2, KASH5, KCNA7, KCNG4, KCNIP1, KDM4D, KDM6B, KEL, KERA, KIAA1549, KIAA1549L, KIAA2013, KNG1, KNSTRN, KRT3, LAMA2, LAMA5, LAMB2, LAPTM5, LARP4B, LARS2, LDB3, LDHB, LETM1, LIN7B, LMTK2, LOXL3, LRP1B, LRP3, LRRC37A, LRRC37A2, LRRC37B, LRRC52, LST1, LTF, LUM, LYST, MAGEL2, MAP2K7, MBD3, MCM3AP, MED7, MEI1, MFAP1, MFSD6, MGMT, MIB2, MICAL2, MMP24OS, MMP27, MOCOS, MOCS3, MOGAT3, MON2, MPHOSPH9, MSANTD1, MTA2, MTHFD1, MTMR9, MTSS1, MUC16, MUC2, MYH11, MYH14, MYH2, MYLK, MYO3A, MYT1L, NAGA, NAPB, NBPF10, NCF2, NCKAP5L, NDST4, NFE2L3, NFX1, NGF, NIBAN1, NIBAN3, NICOL1, NID2, NMD3, NOP16, NPIPB2, NR1D1, NR1I2, NRBP2, NRROS, NT5C1A, NTRK3, NUDT12, NUDT8, NUP58, OAS2, OBSCN, OGFOD2, OPA1, OR10G7, OR10H5, OR2T1, OR4K17, OR4M2, OR52E5, OR6C70, OSBP2, OTUD6B, OXR1, PANK4, PAQR6, PCDH7, PCK2, PCNT, PCSK1, PDE4DIP, PDILT, PDLIM2, PDZD7, PGBDF, PHF2, PHOSPHO2-KLHL23, PI4KA, PIDD1, PIEZO2, PIGO, PITPNM1, PKD1L2, PKD2L2, PLEKHG4, PLEKHG7, PLXNB1, PLXND1, PNPLA3, PODXL, POT1, PPFIBP2, PPP2R2B, PPP2R3B, PPP2R5B, PPP4C, PRDM8, PRKCZ, PRSS3, PSG6, PSG8, PTPRZ1, PYGL, QSOX2, RAB44, RANBP9, RAPGEF2, RASD1, RASL11B, RBM14-RBM4, RDH11, RDH13, RECQL, RESF1, RHOT2, RIC3, RMDN3, RMND5B, RNF139, RNF17, RNF213, RNF34, RNPEP, ROS1, RPH3AL, RRBP1, RSRP1, RTRAF, RUNX1, S100A16, SACK1B, SACK1H, SACS, SANBR, SAXO2, SCN5A, SCN7A, SEC14L4, SEC24D, SF1, SH3BP5, SH3GL2, SHQ1, SIGLEC6, SLAMF8, SLC22A5, SLC2A7, SLC38A12, SLF2, SMARCD2, SMTN, SNAPC4, SNX14, SORBS2, SORL1, SPARCL1, SPATA31C1, SPATA31D1, SPMIP1, SPPL2A, SRSF4, STAB1, STAG2, SUGP2, SUMF2, SYDE2, TACC2, TACR3, TAF1L, TBR1, TBX1, TCEA1, TDRD1, TENM3, THNSL1, THOC6, THSD4, TMEM121B, TMEM178A, TMEM86B, TNFRSF17, TNIP1, TNK1, TNRC18, TOP2B, TPCN2, TPI1, TRIM66, TRPM2, TRPM7, TSACC, TSGA10IP, TSLIG3B, TSN, TUBD1, TXNDC16, TXNIP, TYK2, UMODL1, USH2A, VAX2, VCX, VPS53, WDR86, WNK2, WNT9A, XIRP2, ZC3H6, ZDHHC14, ZMPSTE24, ZNF232, ZNF28, ZNF335, ZNF362, ZNF383, ZNF461, ZNF512, ZNF550, ZNF563, ZNF660-ZNF197, ZNF687, ZNF701, ZNF827, ZSCAN20, ZSWIM8
Column: 41598_2024_71407_MOESM1_ESM.xlsx-HLMS03_het-Gene

Genes (19): AR, FAM47A, IL18RAP, IL36R, KIF22, MAZ, MED14, PASD1, PCSK4, POTEM, SEZ6L2, SHROOM4, SSX1, STRC, SYN1, TFDP3, USP9X, WWC3, XIAP
Column: 41598_2024_71407_MOESM1_ESM.xlsx-SPK14_hom-Gene

Genes (479): A2ML1, AACS, ABCC1, ABCG5, ABHD10, ADAM29, ADAMTSL4, ADGRE1, ADGRE2, AHI1, AKR1B10, AKR1B15, ALPK2, ALS2CL, ANGPTL2, ANKFN1, ANKFY1, ANKLE2, ANXA3, AP3B2, AP3D1, ARHGAP35, ARHGEF19, ARID2, ARMC9, ARSK, ASPH, ASPM, ASPSCR1, ATP10B, ATP1A3, ATP6V0A2, BANP, BDP1, BEGAIN, BICRA, BICRAL, BIK, BNC1, BSX, BTNL8, C11orf52, C1orf167, C21orf58, C8A, CABYR, CACNA1C, CALR3, CCDC142, CCDC157, CCDC62, CCDC7, CCDC74B, CDC16, CDC42BPG, CEACAM8, CECR2, CEP162, CEP250, CFAP44, CFAP46, CHAMP1, CHD4, CHPT1, CHTF18, CIMIP2A, CKAP4, CLDND1, CLDND2, CLEC2B, CLEC4F, CLMN, CMPK2, CNTN2, CNTNAP4, CORO7-PAM16, CPD, CPXM1, CRB2, CRLF1, CROCC, CSMD1, CTBP2, CUL7, CWH43, CYP2D6, CYP4F22, CYS1, CYTH4, DCHS1, DCPH1, DENND2A, DENND2D, DGAT1, DGCR6L, DHCR24, DHX35, DLG1, DLL1, DLX2, DNA2, DNAAF2, DNAAF9, DNAH1, DNAH3, DRC12, DRD4, DRD5, DSEL, DSPP, DTD2, DVL3, DYNC2H1, EFCAB6, EHD4, EMILIN3, EML5, EML6, ENPEP, ENPP7, ENTPD2, ENTREP3, ERCC1, ERCC2, ERMAP, ERMARD, ESRP1, ETNPPL, FAM227B, FASLG, FASTKD3, FAT2, FBXO24, FCN3, FERMT3, FIGNL2, FLG, FN1, FOXI2, FOXR1, FREM1, FSIP2, FXYD3, GANC, GFRA4, GFY, GNG4, GOLGB1, GPAA1, GPR33, GPRIN2, GPRIN3, GPT, GRAMD1A, GREB1, GRIP2, GRK1, GRK6, GRM7, GSDMC, H1-5, HAP1, HBD, HCAR1, HCAR3, HELQ, HHAT, HIVEP1, HMCN1, HMCN2, HOXD9, HRNR, HSPA1L, HSPG2, HYDIN, ICAM1, IFNAR2, IFNL1, IFT140, IGLL1, IGSF9, IL10, IL22RA1, INF2, INPP5F, INPP5K, INSR, IRGQ, ITPR3, KANK2, KCNQ1, KCTD8, KERA, KHDC3L, KIAA1549L, KIF2B, KIF4B, KIR3DL2, KL, KLF9, KRT39, KRT82, KRT85, L3MBTL1, LAMA2, LAMA5, LARP7, LCORL, LEPR, LHCGR, LILRA4, LILRB1, LMNA, LMNTD1, LPIN1, LPXN, LRBA, LRP5, LRP8, LRPPRC, LRRC37A3, LRRC72, LTB4R, LTB4R2, LTK, LVRN, LYAR, MALRD1, MAML3, MAN2C1, MAP1A, MAP1LC3B, MAP3K19, MAPKBP1, MCC, MCF2L, MEPCE, MGA, MIDEAS, MKI67, MMP1, MOGS, MRGPRG, MRM1, MRPL17, MRPL3, MTHFD1, MTO1, MXRA8, MYG1, MYH11, MYH3, MYL3, MYLK, MYLK3, MYO1A, MYO1D, MYO7B, N4BP1, NCKIPSD, NDST3, NEB, NECAB3, NEK5, NFASC, NFKBIZ, NINJ2, NIPSNAP3B, NLRC3, NLRP4, NMUR1, NOB1, NOBOX, NOL10, NOP2, NTAQ1, NTN1, NUP93, OGFR, OLFML1, OPLAH, OR10K1, OR13D1, OR2AK2, OR2D2, OR2T27, OR4K5, OR52N2, OR5AR1, ORC4, OSMR, OTOG, P3R3URF-PIK3R3, PADI1, PADI2, PAIP1, PARL, PARP4, PASK, PCIF1, PCK1, PCSK1, PDCD4, PDE4C, PDZD2, PEX1, PFKL, PGBDF, PHRF1, PIDD1, PITPNA, PKHD1, PKHD1L1, PKP2, PLA2G4F, PLCH1, PLCH2, PLEC, PLEKHG7, PLVAP, PMS2, POLK, POLQ, POTED, PPFIA2, PRDM2, PRG4, PROX2, PRRT3, PSMB7, PSTPIP1, PTGES2, PTPN14, PTPRB, PTPRC, PTPRQ, PTX4, QTMAN, R3HDML, RASSF9, RBM12B, RBM27, RBP2, RBP3, RCC1, RECQL4, REDIC1, REPS1, RGPD4, RGS3, RHBG, RILP, RIN1, RIPK4, RNF223, RNF44, RNPC3, ROBO2, ROBO3, RORA, RPS6KB1, RRBP1, RUSC2, RXRG, RYR3, SACM1L, SARS2, SART1, SAXO2, SCGB3A2, SCNN1G, SCUBE2, SDF4, SELENOO, SERPINA10, SERPINB11, SERPINB8, SERPIND1, SERPINI2, SGCD, SGSH, SHANK2, SHC3, SLC12A2, SLC12A4, SLC1A2, SLC2A11, SLC35A4, SLC35F4, SLC4A3, SLC5A4, SLIT1, SLITRK1, SLU7, SNAPC4, SNX17, SNX5, SNX8, SP140, SPART, SPATA31E1, SPTY2D1, SREK1, SRGAP2, SRSF4, STAC, SULT1C4, SVEP1, SYMPK, SYNDIG1, SYNPO2, SYTL2, SZT2, TAAR8, TACC1, TAS1R3, TAS2R4, TASOR, TBCD, TBP, TBPL2, TCEA1, TCF7L1, TDRD6, TEDC1, TEP1, TERT, TEX55, THADA, TIE1, TKT, TLK2, TLX1, TMEM132A, TMEM132B, TMEM273, TMPRSS13, TNRC18, TPRA1, TRAF4, TRPC3, TRPM4, TSC22D4, TTC21B, TTC27, TTC3, TTC34, TTLL10, TUT7, TXLNA, UBN2, UBQLN3, UCP1, URB1, USP16, USP20, USP39, USP47, VEZT, VPS18, VPS33A, WDR19, YDJC, ZC3H4, ZDHHC11, ZDHHC19, ZEB1, ZFAND2A, ZFHX3, ZFP91, ZFYVE9, ZHX3, ZKSCAN1, ZNF404, ZNF443, ZNF550, ZNF696, ZNF780A, ZNF814
Column: 41598_2024_71407_MOESM1_ESM.xlsx-SPK14_het-Gene

Genes (47): ADGRG4, ANKRD39, ATP6V0A1, BRD3, CARD18, CASKIN1, CFAP221, COL6A2, CORO7-PAM16, CRACDL, DCSTAMP, EIF2S2, EIF5B, ERGIC3, F9, FGFBP1, FLNA, IL36R, KRTAP10-9, MAP4K4, MBTPS2, MTM1, NDUFV3, NLRC3, NLRP9, OR2C1, OR4C11, PDP1, PNCK, PNMA6F, PPL, RBMXL3, RNF19A, RPN2, SEPTIN10, SH3RF3, SLC27A5, SLC37A1, SPAG1, SPATA31C1, STARD8, TNS4, VCX3B, VPS13B, WWC2, ZFP64, ZNF329
Column: 41598_2024_71407_MOESM1_ESM.xlsx-HLRBS16_hom-Gene

Genes (387): ABCA7, ABHD13, ACOT8, ACOX2, ACTN4, ACTRT2, ADAMTS18, ADARB2, AFG1L, AKAP6, ALG2, ALK, ALS2CL, AMFR, ANK1, ANKDD1B, ANKRD30A, ANKUB1, ARHGAP21, ARHGEF37, ARHGEF4, ASAP3, ASPH, ATP11B, ATP12A, ATP2B1, ATP7B, ATP9B, BACH2, BCL7C, BICDL1, BRDT, BRINP2, BTBD17, C8orf76, CA2, CAPN11, CARD8, CCNY, CCT6A, CD200R1L, CDH18, CDH23, CDH8, CDK5RAP3, CEACAM16, CELSR3, CEP63, CFAP20DC, CFAP90, CHAF1B, CHD5, CHD6, CHRD, CNN2, CNST, COBLL1, COL17A1, COL6A5, COLEC11, COQ8B, CPPED1, CRISP3, CROCC2, CRTAP, CXXC4, CYB5R2, CYP19A1, CYP1A2, CYP2B6, CYP4A11, CYP4F12, DBF4, DCP1B, DCPS, DDB1, DDHD1, DDX51, DENND1C, DENND4A, DENND6B, DHTKD1, DHX32, DLG2, DLST, DNAH11, DNAH14, DNAH6, DNAH7, DNAJC13, DOCK10, DQX1, DRC1, DRD4, DSCAML1, DSP, DUOX1, DUSP19, DYM, EED, EHBP1, EHHADH, EP400, EPG5, EPHB6, ERAP2, ERVV-2, ESCO2, ESPNL, ESYT3, FADS3, FAN1, FASN, FAT1, FBN2, FBRSL1, FBXW10B, FCAR, FDFT1, FGD4, FGFR3, FLII, FOXA3, FOXQ1, FREM2, FSCN3, GCN1, GDPD4, GEMIN5, GGA3, GGT5, GH2, GLI4, GOLGA8M, GPAT3, GPATCH8, GPR150, GPR153, GTPBP3, GVQW3, GZMH, HAND1, HASPIN, HERPUD1, HMGCS1, HOXD11, HPD, HPS4, HRCT1, HSPG2, IDH3A, IFT81, IGFALS, IGSF10, IL16, ING3, IQCN, ITGB4, ITGB5, JMJD7-PLA2G4B, KASH5, KCNE4, KCNQ3, KDM5A, KHDC1L, KLHL29, KMT2A, KNOP1, KRT85, KRTAP6-1, LAMB2, LEO1, LOC112267881, LRRC4, LRRC61, MAGEL2, MAGI2, MALRD1, MBLAC2, MBTPS1, MEGF10, MEGF6, METRNL, METTL21C, MGAM, MKRN2OS, MLLT3, MROH6, MRPL24, MS4A12, MS4A14, MSH5, MSH6, MUC17, MUC19, MUC5B, MUC6, MYF5, MYH9, MYO18B, MYO5C, MYRIP, MYT1, NAT9, NCAM2, NCOA3, NCOR2, NFKBIE, NFX1, NLRP1, NNT, NOMO1, NOP56, NRBP2, NSFL1C, NSUN2, NSUN7, NUDT19, NUDT9, NUP160, NUP210, NWD1, NYAP1, OAS2, OBSCN, ODAD1, OLFML2A, OR1D2, OR2A5, OR2A7, OR51Q1, OSGIN1, OTOG, P4HA2, P4HTM, PCDH9, PCF11, PCSK6, PCSK9, PDCD4, PEAK3, PER1, PGBD1, PIH1D1, PLAA, PLCG1, PLEKHA1, PLEKHA6, PLPPR4, PLXNB1, PLXNB2, PMS1, PMVK, PODN, POTEJ, PP2D1, PPP1R37, PPP4R2, PRDM15, PRDX3, PRKAA2, PROSER1, PRUNE2, PSTK, PTPRC, RABL6, RBM17, REG4, REN, RESF1, RHBDF2, RIC3, RNASEL, RNASET2, RNF186, RNF212, RP1L1, RTEL1, RUSC1, SACK1B, SBF1, SCFD2, SCG3, SCN5A, SDHC, SEC14L2, SEC23A, SEC24A, SEL1L, SEMA6D, SERPINB13, SI, SIGLEC6, SIGLEC9, SIM1, SIPA1L1, SKIC2, SLC22A14, SLC35E1, SLC35F6, SLC35G2, SLC36A3, SLC5A10, SMG1, SNAPC4, SNX21, SNX4, SP1, SPAG11A, SPATA20, SPEG, SPOCD1, SPP1, SREBF1, SSH1, STOX1, SYT15, TBC1D5, TCHH, TCOF1, TEAD3, TESK2, TET1, TGM1, TLR10, TLR5, TM4SF4, TMEM120A, TMEM176B, TMEM239, TMEM39B, TMF1, TMTC1, TNC, TNNI1, TNXB, TOPORS, TPCN2, TRIM15, TRIM41, TRIM67, TRIO, TSBP1, TSLP, TSR1, TSSK2, TTLL10, TTN, TUBAL3, TUBGCP6, TUT4, TXNRD3, UGP2, UPK3B, URB1, USF3, USH2A, USP22, USP37, USP40, VCX, VEZF1, VPS13B, VPS16, VPS9D1, VWA5B1, VWA8, WDFY3, WDR59, WDR90, WFIKKN2, WNK2, YTHDF3, ZAN, ZC3H15, ZCCHC7, ZFHX3, ZFYVE26, ZGRF1, ZIC2, ZNF155, ZNF540, ZNF596, ZNF613, ZNF653, ZNF800, ZSCAN5C
Column: 41598_2024_71407_MOESM1_ESM.xlsx-HLRBS16_het-Gene

Genes (26): ACOD1, AHNAK2, ALAD, AMELX, CFAP221, CHRNA9, F5, FAM78B, FAN1, GLI2, GRAP, HRNR, LRRC71, LY9, MYH1, MYH2, MYH3, MYO15A, NTRK1, NUF2, PDS5A, PHACTR2, PSMB4, SEMA6C, UBQLN4, VTA1
Column: 41598_2024_71407_MOESM1_ESM.xlsx-HLMS04_hom-Gene

Genes (441): ABCA7, ABCC3, ABCC5, ABCC8, ABCF1, ACOX1, ACSF3, ADAM11, ADAM20, ADAMTS15, ADAMTS7, ADAMTSL3, ADAT1, ADCY7, ADGRV1, ADI1, AFP, AGTPBP1, AKAP7, AKR1C3, AMZ1, ANKRD23, ANO7, AP4E1, APOB, APOL6, AQP4, ARAP1, ARHGAP9, ARID1B, ARID3B, ARIH2, ASB10, ATG13, ATG2B, ATG9A, ATIC, ATP6AP2, ATP8B1, ATP8B4, AUTS2, AXDND1, B3GALT6, B4GALNT3, BARX2, BBX, BDP1, BICC1, BLVRB, BMP3, BPIFB4, BRICD5, BRINP2, C10orf143, C12orf56, C1QBP, C1RL, C2CD4C, CABLES1, CACNA1A, CACNA1H, CACNG8, CAMK1G, CARD10, CARD14, CATSPERD, CCDC62, CCDC66, CCDC88C, CCDC9B, CCL28, CCNT2, CD160, CD248, CD33, CDCA7L, CDK13, CDK7, CEP135, CES5A, CETN1, CFAP36, CHPF2, CHST5, CILP, CIT, CNOT7, COL16A1, COL1A1, COL24A1, COL7A1, COMT, COQ8B, COX10, CPNE1, CROCC2, CROT, CRTAC1, CST11, CTSA, CYP2D6, DDOST, DDX28, DDX52, DENND1C, DGKH, DGKI, DHPS, DHX38, DISP2, DMBT1, DMRT1, DMRTB1, DNAJB13, DOCK1, DOCK4, DOK1, DPP4, DRP2, DSTYK, DYNC2H1, EEIG1, EGF, EME2, EMILIN1, ENPP2, ENTPD3, ENTREP1, EP300, EPPK1, ERCC6L2, EXD3, EZR, FAM186A, FAM53A, FAM81B, FASN, FASTKD1, FBXL13, FBXL18, FBXO10, FBXO46, FCGBP, FGF1, FGFR4, FHIP2B, FJX1, FKBP11, FLYWCH1, FNIP1, FOXF2, FSIP2, GARIN1B, GAS2L3, GGA2, GIMAP2, GLYATL1, GNPTAB, GOLGA2, GPR108, GPR3, GPRIN1, HAGH, HAPLN1, HECTD3, HERPUD1, HID1, HMCN2, HMG20B, HNRNPA2B1, HRC, HSF4, HSPBAP1, HYDIN, IDO2, IFT38, IGFN1, INTS7, ITGAV, ITIH4, ITPR2, ITPR3, KAZN, KCNH1, KIAA1549L, KIF14, KIF16B, KIF1C, KIF20B, KIF24, KIF9, KLRF2, KMT2C, KMT2D, KRT14, KRT86, LARP7, LAT, LCN9, LINGO2, LLGL2, LONP2, LOXHD1, LRRC14B, LSM12, LSM14A, LY75-CD302, MAGI2, MAN2B1, MAP10, MAP3K6, MATCAP2, MCOLN2, MED26, METTL2A, MGA, MID2, MISP, MLN, MNX1, MOCS2, MORN1, MPZL2, MROH2B, MTCL1, MTDH, MTMR4, MUC16, MUC19, MYNN, MYO7A, MYRFL, NAALADL2, NBEAL2, NCOA3, NCOA7, NCR3LG1, NDE1, NECTIN2, NEK10, NFKBIZ, NKD2, NLRP6, NOBOX, NOX1, NPIPB11, NRIP1, NRP2, NSD1, NSD2, NUAK1, NUP93, OAS2, OBSCN, ODAM, OPTC, OR13C5, OR2B2, OR4C13, OR52E5, OR52M1, OR52N2, OR7A17, OTOF, OTOP3, OXCT1, PADI3, PALM, PALM2AKAP2, PAPLN, PARP8, PAX3, PAX6, PC, PCDH12, PCDH15, PCDHGB7, PCSK6, PCSK7, PDGFRL, PDK1, PDSS2, PER3, PGAP3, PGS1, PIKFYVE, PIP5K1C, PKD1L2, PLAC1, PLOD1, PLPP5, PNPLA7, PNPLA8, POM121, POU4F2, PPARGC1A, PPP1R13L, PPP4R1, PPRC1, PRDM6, PRKAA2, PRRX2, PRX, PTER, PTPN21, RAB11B, RAB34, RABEP1, RAD50, RAPGEF5, RAPH1, RASAL1, RASEF, RB1CC1, RBM20, RBM39, RBP3, RESF1, RET, RFC2, RGL4, RHOT2, RILP, RIPK4, RLN3, RNASE11, RNASE9, RNF168, RNF17, RNF25, RPL14, RRP15, RYR1, SALL3, SAMD3, SCGN, SCN10A, SCN1A, SCN5A, SCN7A, SDK2, SEC23IP, SERAC1, SH3TC2, SHKBP1, SHQ1, SIPA1L1, SIRT5, SKIL, SLC10A4, SLC10A7, SLC15A3, SLC16A10, SLC18B1, SLC24A3, SLC26A1, SLC30A9, SLC33A2, SLC5A8, SLC8B1, SLX4, SMARCD2, SNX32, SOS1, SOX1, SPACA6, SPATA18, SPATA31D1, SPRTN, SPTB, SRRM2, STOX1, STPG3, STRIP1, STT3B, SYNE2, SYT17, SYT3, SZT2, TBC1D2, TBC1D9, TCP1, TEAD3, TENM4, TEX15, THRA, THSD4, TM4SF4, TMC8, TMEM116, TMEM132C, TMEM145, TMEM215, TMEM69, TMPRSS7, TNIP2, TNK2, TOM1, TRAF5, TRIM15, TRIM47, TRIP6, TRPM2, TRPV6, TSGA10, TSKS, TSPAN17, TTN, UACA, UBTFL1, UCP3, UNC5B, UPK3A, USP20, VARS1, VPS54, VWA2, WDFY3, WDR18, WNK2, XPNPEP3, YTHDC2, ZACN, ZBTB48, ZEB2, ZFHX2, ZGRF1, ZNF106, ZNF22, ZNF385B, ZNF516, ZNF578, ZNF628, ZNF646, ZNF660-ZNF197, ZNF701, ZNF717, ZNF727, ZNF790, ZSWIM4, ZZEF1
Column: 41598_2024_71407_MOESM1_ESM.xlsx-HLMS04_het-Gene

Genes (25): ALPP, CC2D2B, CEP43, CYB5R2, DENND2B, DNAI7, DNHD1, EEF1AKMT2, FOXP2, FREM2, GABRG1, GALNT18, GAS2, IFT88, IGSF10, IMPDH1, MAP3K4, MSRA, RNF41, SBF2, SI, SLC10A4, TBC1D12, TMPO, TULP4
Column: 41598_2024_71407_MOESM1_ESM.xlsx-HLRBS7_hom-Gene

Genes (416): ABCA3, ABCC10, ACADL, ACMSD, ACOT11, ACSBG2, ACTN4, ADAMTS17, ADAMTS7, ADGRB2, ADGRF3, ADGRL4, ADGRV1, ADIPOQ, ADNP2, AGER, AK9, AKR7L, ALDH3A2, ALK, ALMS1, AMBRA1, ANK2, ANK3, ANKRD30A, ANKRD45, ANTXR2, ANTXRL, ANXA4, AP3D1, APOBEC3G, ARFGEF3, ARHGAP22, ARMH2, ASCC2, ASRGL1, ATG7, ATP10A, ATP2C2, ATP5MC2, ATP8B3, BAIAP3, BECN2, BLTP1, BRCA2, BRINP1, BZW1, C14orf132, C2orf42, C4A, C5, CACNA1A, CALML3, CALML6, CAPN3, CARMIL1, CASP12, CASP8, CCDC158, CCDC170, CCDC50, CCDC88B, CCT4, CD177, CD22, CELSR3, CENPU, CEP57L1, CERK, CERS1, CETN3, CFAP210, CFAP46, CFAP57, CHD5, CHPF2, CHRNB4, CIAO3, CIITA, CLPS, CMC1, CMYA5, CNGB3, CNPY1, CNTNAP5, COCH, COL27A1, COL28A1, COL9A1, CORO6, CPLANE1, CSTPP1, CTBS, CTSE, CYB561D2, CYP11B2, CYP4F11, CYP4F12, CYP4V2, DAGLA, DAOA, DCST1, DDX1, DEDD2, DHX34, DICER1, DIRAS3, DLG1, DLK1, DLL3, DNAH12, DNAH5, DNAJC16, DNMBP, DSG1, DSG2, EFCAB6, EGF, EGFLAM, ELP1, EML3, EPB41L4A, EPHA8, EPHB3, ERICH6B, ESCO2, ESRRB, EVX2, EXOC5, EYA4, F13B, FAM149B1, FAM177A1, FAM186B, FAM50B, FANCM, FASN, FBF1, FCHSD2, FGFR4, FIGNL2, FLACC1, FOCAD, FOXF2, FOXN3, FOXRED2, FTSJ3, GALNT5, GAS2L2, GBA1, GCA, GFM2, GNAS, GPR146, GREB1, GRID2, GRN, GSE1, GSN, GZMH, H6PD, HELZ2, HEY2, HGSNAT, HMCN2, HORMAD1, HPS1, HYCC2, IARS1, IER5L, IFT140, IGLL5, IL15RA, INTS1, INTS14, IPO13, IPO7, ITPR1, JAM3, KCNB2, KCNJ1, KCNRG, KDM5B, KDM6A, KIAA0930, KIAA1614, KIAA1671, KIAA2013, KIF12, KIF15, KIF16B, KIF17, KIF27, KIN, KLF12, KLF6, KLHL25, KLRC1, KMT2D, KMT2E, KPNA7, KRI1, KRT72, KRTAP10-3, L1CAM, L3MBTL1, LAMA1, LDAF1, LINGO3, LMTK2, LRPAP1, LRRFIP1, LSM10, LTBP2, LY75-CD302, MAG, MAML1, MAN2B2, MAP1A, MAP1B, MAPK4, MATCAP2, MCPH1, MED13L, MFAP3L, MFHAS1, MICB, MINDY4, MOGS, MPRIP, MPV17L, MUC16, MUC19, MYCBP2, MYH7, MYLK4, MYO10, MYO15A, MYO19, MYT1, NBEAL1, NCOR2, NEFM, NEO1, NFKBIB, NICN1, NOL6, NOS3, NOTCH2, OGDHL, OPLAH, OR10H5, OR1J1, OSMR, OXER1, OXNAD1, P3R3URF-PIK3R3, PALM2AKAP2, PANK4, PARG, PASK, PCDH19, PCDHB12, PCDHGA9, PCNX1, PDE10A, PDF, PEX5L, PGAP4, PHKB, PIEZO1, PIGS, PIK3CD, PIKFYVE, PLD3, PLEC, PLEKHG4B, PNMA8B, PPP2R5C, PPT2, PRDM2, PRICKLE3, PRKAA2, PRM1, PROSER2, PRRG4, PTCH2, PTCHD3, PTGS1, PXDNL, PYGO1, RAD51B, RAD54B, RAD54L, RAD54L2, RASAL2, RASGRP1, RBBP9, RBM44, REELD1, REEP5, RFNG, RNF19A, ROCK1, RP1, RPS6KL1, RRH, RTL5, RYR1, SAMD11, SAXO2, SBF1, SCAP, SCARA3, SDC4, SEC14L1, SEC31B, SELPLG, SEMA3F, SEMA5A, SERINC1, SETDB2-PHF11, SFXN3, SH3RF2, SIX4, SLC16A5, SLC17A3, SLC22A8, SLC34A3, SLC39A10, SLC39A4, SLC39A8, SLC67A2, SLC6A14, SLC6A3, SLCO1B1, SLIT3, SMC2, SMPDL3A, SORCS2, SOX13, SOX7, SP110, SPATS2L, SPNS2, SPRY4, SPTB, SPTBN5, SRBD1, SRGAP2, STAB1, STOM, STX5, SULT1C3, SV2C, SYMPK, SYNDIG1, SYNPO2L, SYT14, SYT4, SYTL1, TAAR6, TCEA3, TEP1, TEX14, TEX35, TFRC, TLE2, TLR4, TMBIM1, TMEM121B, TMEM170A, TMEM175, TMEM179B, TMEM220, TMEM237, TMEM63C, TMPRSS11D, TMPRSS13, TNFRSF13B, TNS1, TOP2A, TRPV1, TTC14, TTC7B, TTLL10, TTN, TUBA3D, USP8, VPS13A, VPS35L, VPS41, VPS8, WARS2, WBP11, WDR11, WRAP53, XIRP2, YIF1A, ZBED8, ZC3H12D, ZFHX3, ZNF106, ZNF221, ZNF222, ZNF343, ZNF45, ZNF470, ZNF599, ZNF714, ZNF74, ZNF791, ZNF808, ZNF839, ZNHIT6, ZP4
Column: 41598_2024_71407_MOESM1_ESM.xlsx-HLRBS7_het-Gene

Genes (11): BCORL1, CFAP47, DNAI7, FOCAD, FRMPD3, GLUD2, HDAC6, NLGN4X, OBSCN, PLXNA3, ZFX
Column: 41598_2024_71407_MOESM1_ESM.xlsx-HLMS06_hom-Gene

Genes (453): A2M, ABCD2, ABL1, ADAMTS7, ADCY2, ADGRD1, ADH7, AGO2, AGT, AHNAK2, AKAP11, ALDH16A1, ALDH6A1, ALYREF, AMZ1, ANKRD31, ANO5, ANTXR2, ARHGEF10L, ARHGEF12, ARHGEF37, ARSJ, ASCL1, ASXL1, ASXL3, ATP13A1, ATP6V0A2, ATP8B3, AVL9, BBOF1, BIN3, BLTP2, C4orf17, C5orf15, CA10, CA7, CACNA1E, CACNA1S, CAGE1, CAMSAP3, CAPN12, CAPN5, CARF, CARS2, CASTOR1, CC2D2B, CCDC110, CCDC177, CCDC18, CCDC68, CCER1, CCNI, CCP110, CCT3, CD248, CDC27, CDH1, CDH26, CDK11A, CDKAL1, CENPO, CEP89, CEP97, CES4A, CFAP58, CFAP99, CHID1, CHPF2, CHTF18, CIMAP1A, CLNK, CLSPN, CLUH, COBLL1, COL15A1, COL17A1, COL20A1, COL27A1, COL28A1, COX15, COX4I2, COX5B, CPLANE1, CPXM1, CREM, CTU1, CYB561D2, CYP19A1, CYP27B1, CYP2F1, CYP2S1, CYP4F11, CYTH4, DACT3, DCAF15, DCUN1D4, DEAF1, DEFB113, DEFB119, DENND6B, DEPTOR, DHRS2, DHTKD1, DHX30, DIS3L2, DMBX1, DNAH1, DNAH10, DNAH17, DOCK5, DONSON, DPEP2, DTNB, ECT2, EDIL3, EGR3, EGR4, ELN, ELP2, EML6, ENDOU, ENDOV, ENTPD4, ENTPD5, EPB41L4A, EPCAM, ERCC6L2, ERICH3, ERICH6, ERMARD, ESCO2, ETV3L, ETV4, EXT2, EYA4, EYS, F7, FAM20A, FAM90A1, FANCD2, FAXDC2, FBN3, FBP2, FBXL18, FCSK, FKBP15, FLNB, FLRT1, FMN1, FNDC7, FOXN1, FREM2, FSD2, GALT, GAS2, GASK1B, GCC2, GCGR, GEMIN4, GFM1, GJB5, GLDN, GLYATL1, GOLGA8R, GPD1, GPI, GPRC5B, GPRIN2, GRB7, GRID2IP, GRM6, GSDMC, GUK1, HAS1, HERC1, HERC2, HKDC1, HLA-DOA, HRNR, HSF2BP, HSPA13, HSPA1L, HSPG2, IFT74, IKBIP, IL10, IL18, INPP5E, INSL4, ITGB4, ITIH5, IVD, KBTBD11, KCNJ16, KCNN4, KCNT1, KHK, KIAA0319, KIF14, KIF17, KMT2C, KRT6C, KRTAP4-9, KRTAP5-11, L1TD1, LAG3, LAMA1, LAMA2, LAMC2, LARP4, LDB3, LEUTX, LIPT2, LMF2, LMNA, LPCAT1, LPIN3, LRGUK, LRP1, LRP1B, LRRC26, LRRIQ1, LRRK1, LRTM3, MACF1, MAN1B1, MAN1C1, MARF1, MCCC1, MCCC2, MCTP1, MECOM, MED13, MED24, METAP2, MEX3A, MICAL1, MINAR1, MKLN1, MLKL, MLXIPL, MMP23B, MRM1, MROH6, MRPL36, MSX1, MTBP, MTFR1, MTIF3, MTMR11, MTTP, MUC16, MUC19, MUC5B, MYBPC3, MYCBPAP, MYH1, MYLK, MYO1B, MYO7B, MYOC, NAPSA, NBEA, NCAM2, NDST4, NECTIN3, NEU3, NFATC3, NFE2L1, NGLY1, NIBAN3, NMD3, NOC4L, NOX3, NPHP4, NR1D2, NRDE2, NUDT7, NUP205, OAS1, OBSL1, OR2H1, OR2L5, OR4K2, OR51F1, OR51M1, OR52B6, OR52R1, OR5K1, OR5K3, ORAI1, OTOG, OTUD4, PBRM1, PCDH20, PCDHA11, PCNT, PDE3A, PDE6B, PDIA3, PDK1, PEG3, PEX14, PEX3, PGAP6, PGC, PGLYRP2, PHKB, PHOSPHO2-KLHL23, PIANP, PID1, PIMREG, PKD1L1, PKN3, PLCE1, PLEKHA4, PLEKHH2, PLG, PLXNA1, PMCH, POLQ, POTEF, PPFIA1, PPP2R2B, PRIMA1, PRMT2, PROS1, PRRC2B, PRSS3, PRSS55, PSMB1, PTDSS2, PVALEF, RAB25, RAD51B, RAI1, RBBP6, RBCK1, RBM6, RECQL, REDIC1, REELD1, RGL3, RGS12, RHOT2, RIF1, RNF151, RNF223, RP1L1, RPAP2, RPL3L, RTL1, RYR3, SCN4A, SDR9C7, SEC31A, SELPLG, SEMA3F, SEMA5B, SENP5, SERPINA11, SERPINB3, SFI1, SGO1, SH3TC1, SHANK3, SIK1, SLC2A4, SLC38A10, SLC39A7, SLC45A1, SLC4A3, SLC5A8, SLX9, SMAD6, SMCR8, SNAPC2, SNRNP200, SOAT2, SOFU1, SPATA17, SPATA31D1, SPTAN1, SPTBN5, STAC3, STK25, SUSD4, SYNE2, SYNE3, TAF1L, TANC1, TAPBP, TASOR2, TCF25, TCN2, TDRD15, TEKT4, TIRAP, TKTL2, TLN2, TMEM132A, TMEM254, TMPRSS11E, TNC, TNRC18, TOR1AIP1, TRIM47, TRIOBP, TRMT10C, TSNAXIP1, TSPYL6, TSSK6, TTC7A, TTN, TUBGCP6, TXLNB, TXNRD1, UBAP2, UBTFL1, UNC5D, USH1C, USP2, USP7, UTRN, VAV1, VCX, VCX3B, VILL, VWA2, VWA3B, VWA8, WFIKKN1, WHAMM, XG, ZAP70, ZDHHC23, ZFYVE19, ZMPSTE24, ZNF292, ZNF324, ZNF394, ZNF451, ZNF502, ZNF512B, ZNF598, ZNF605, ZNF704, ZNF77, ZNF770, ZNF836, ZNF839, ZNF865, ZSCAN2
Column: 41598_2024_71407_MOESM1_ESM.xlsx-HLMS06_het-Gene

Genes (7): AARS2, FBXO40, LRP1B, MT-CO3, MT-ND4L, MTMR9, POLQ
Column: 41598_2024_71407_MOESM1_ESM.xlsx-HLMS08_hom-Gene

Genes (465): ABL2, ACACA, ACKR1, ACSM1, ADAM15, ADAMTSL2, ADARB2, ADCY1, ADGRB2, ADGRG4, ADNP, ADORA1, ADRA1D, AGBL1, AHNAK, AHNAK2, AMELX, ANKAR, ANKRD11, ANKRD30B, ANKS1A, ANXA5, APEX1, APOL2, ARHGAP15, ARHGAP9, ARMC6, ARMCX4, ASCC1, ASH1L, ASMT, ASPG, ATAD3A, ATAD3C, ATG2B, ATG3, ATP10D, ATP1A4, ATP2C2, ATP9A, ATXN1, ATXN3, BAG3, BANK1, BAP1, BBS12, BCCIP, BCDIN3D, BCO2, BCORL1, BEST2, BFSP2, BMAL2, BMPR1B, BOD1L1, C10orf88, C4orf36, CACNA1I, CACNA1S, CAPN7, CAPN9, CAPRIN2, CARD14, CASQ2, CAVIN3, CBR1, CCDC17, CCDC51, CCDC93, CD22, CDH23, CDHR4, CDHR5, CDK11A, CEACAM18, CELSR1, CELSR3, CENPE, CEP120, CEP126, CEP152, CEP192, CEP250, CEP295, CERS3, CERS4, CFAP54, CFHR5, CFLAR, CFTR, CIBAR1, CLCN2, CLCN5, CLEC4A, CLGN, CLTRN, CMTM8, CNMD, COCH, COG5, COG7, COL19A1, COL21A1, COL22A1, COL27A1, COL5A3, COL6A2, COL7A1, COQ6, COX6B2, CPLANE1, CREB5, CRHR1, CRX, CRYZ, CSN3, CST11, CTNND2, CTU2, CWF19L1, CYP4F2, DAZL, DBF4, DBR1, DDX4, DENND1C, DICER1, DLEC1, DNAAF1, DNAH11, DNAH2, DNAI7, DNHD1, DPP7, DRC1, DSC1, DTHD1, DUSP23, DYSF, E2F5, E4F1, ECT2L, EHBP1L1, ELMOD3, EMC10, EN1, EPHA10, EPHA7, EPHB1, ERCC8, EVPL, F2, F5, FASTKD3, FBXL13, FCER2, FCRL3, FDCSP, FGD4, FHOD3, FKBP15, FLNB, FOXP2, FRMPD2, FRMPD3, FUT4, FYB1, FZD2, GARIN5B, GAS2L3, GGA3, GJC2, GLG1, GLT1D1, GNB3, GP1BB, GPAT2, GPD1L, GPLD1, GPR142, GPX6, GRID1, GSDMC, GSE1, HCK, HDHD5, HEATR1, HELZ, HELZ2, HEPH, HGS, HID1, HOMER2, HOXC12, HOXC5, HPS1, HR, HRNR, HSD17B1, HSH2D, HTD2, HTT, IFT74, INPP5D, INSYN2B, IQCC, ISM1, ITGA2, ITGBL1, IZUMO1R, JHY, KANSL1L, KCNA5, KCNG2, KCNQ1, KCP, KDM5B, KIAA1143, KIAA1217, KIDINS220, KLF11, KLHL1, KLHL25, KLK4, KTN1, LAMP1, LARP4B, LELP1, LIMK2, LMLN, LRP6, LRRC31, LRRC75A, LSS, MAD2L1BP, MAMDC4, MAML1, MAOA, MAP1B, MAP3K15, MAPK8IP3, MAPT, MASP2, MBD6, MCUB, MELTF, MESP2, METAP2, METTL21A, MFSD6L, MGAM, MICAL2, MICALL2, MLH3, MLKL, MN1, MPI, MRE11, MROH6, MSANTD1, MSANTD3-TMEFF1, MSH6, MTTP, MUC19, MVD, MYBBP1A, MYNN, MYO15A, MYO1G, NALF2, NBEAL2, NCKAP5, NCOR2, NDUFS8, NEB, NFATC1, NHERF2, NME7, NOBOX, NOM1, NOTCH3, NPHP4, NQO2, NSMCE1, NTHL1, NUAK1, NUGGC, NUP210, NYNRIN, OBSCN, OCM, OR10W1, OR4A16, OR6C70, OR6Q1, PCDHA8, PCDHB14, PCDHGA1, PCK2, PDE3A, PDE3B, PDGFRB, PGAP6, PHACTR2, PHF2, PHF8, PIEZO1, PIK3R6, PITPNM1, PKD1, PLEKHB1, PLEKHG3, PLEKHH2, PMPCA, POLL, POMT2, POP1, POU6F2, PPP1R36, PPP2R3A, PRB1, PRDM9, PRR5-ARHGAP8, PRRC2B, PRSS16, PRSS27, PSG5, PTPRD, PTPRJ, PTPRZ1, PYGM, QTMAN, RAD51AP2, RADIL, RALGAPA1, RANBP17, RAPGEF3, RBAK-RBAKDN, RBM12B, RBM19, RELL1, RETSAT, RIN2, RNF111, RNF212B, RPLP2, RPN2, RPS6KA1, RRP1, RSKR, SACS, SALL1, SALL3, SAMD1, SATL1, SCAMP4, SDCCAG8, SDK2, SEC16A, SEC23B, SEC23IP, SECISBP2, SEMA6B, SERPINB11, SETBP1, SETD4, SF3B2, SIGLEC1, SIVA1, SLC1A7, SLC25A38, SLC26A2, SLC26A7, SLC49A3, SLC4A3, SLC4A9, SLC52A2, SLC6A3, SLC9A4, SLCO4C1, SLCO5A1, SLIT2, SNX19, SORCS3, SPG11, SPTBN5, SRRM2, ST6GALNAC5, STPG2, STRAP, STX5, SWAP70, SYCP2, SYNM, TAF5L, TENM1, TEX15, THADA, THEMIS, TIA1, TJP1, TMC3, TMED10, TMED4, TMED5, TMEM134, TMEM179B, TNFSF14, TOM1, TOM1L1, TPSB2, TPTEP2-CSNK1E, TRAP1, TRAPPC8, TRHDE, TRIM36, TRIM67, TRPC3, TSNARE1, TSPO, TTC27, TTN, UBA7, UBE2O, UBTFL1, UMODL1, UNC13B, UNC13D, UNC80, USF3, USP26, USP33, USP43, VAPA, VPS13C, VSTM1, VWA5B1, WBP11, WDCP, WDR33, WHAMM, WT1, XIRP1, ZAR1, ZC3H12B, ZC3H7A, ZDHHC18, ZFAND1, ZFHX3, ZFHX4, ZFP92, ZFYVE16, ZIC2, ZKSCAN3, ZKSCAN5, ZNF217, ZNF280B, ZNF518A, ZNF528, ZNF598, ZNF667, ZNF688, ZNF814, ZRANB3, ZSCAN5C
Column: 41598_2024_71407_MOESM1_ESM.xlsx-HLMS08_het-Gene

Paper: PMC11399343 (part 2 of 3)
